Source: Rummagene, which extracts columns of genes from supplementary tables. Genes are given as human symbols even where the study used another organism, and not in the table's order.

Genes (27): ASPM, AURKA, AURKB, BUB1B, CCNB2, CDK1, CENPN, CEP55, EZH2, GINS1, GINS2, KIF14, KIF20A, KIF23, KIFC1, KNTC1, LMNB1, MELK, NCAPG, NDC80, NUSAP1, PCLAF, RRM2, SHCBP1, SKA1, SMC4, TOP2A
Column: CMC-32-25-5260.nxml-Table_5-Gene_Symbol

Paper: PMC12606603
